Paper: PMC13623689
Gene lists read by software from the paper's tables and supplementary files (Rummagene). Names were converted to human gene symbols, whatever the organism studied; row order is not kept.

Column: v1.xml-Table_2-Gene
Genes (7): GAPDH POMC NPY NPY5R MC4R NPY4R MC1R
